Paper: PMC10575727
Gene lists read by software from the paper's tables and supplementary files (Rummagene). Names were converted to human gene symbols, whatever the organism studied; row order is not kept.

Column: jci-133-169234-s193.xlsx-Fig_3B-CONTROL
Caption: Supporting data values
Genes (12): ACTG1 CGA DEFA5 DPP4 EPCAM LAMP2 MME MYO5B SLC2A2 SLC5A1 SLC9A3 VIL1
